Gene lists read by software from the paper's tables and supplementary files (Rummagene). Names were converted to human gene symbols, whatever the organism studied; row order is not kept.

Genes (18): GMNC PPP2R3A GNA12 MLLT10 JAG1 ACTN4 TIE1 DNAJC1 ALX4 NUAK1 C16orf95 PLEKHG1 MSL2 LPAR1 PPP4R3A EFTUD2 KIAA1614 AMZ1
Column: 41398_2023_2475_MOESM2_ESM.xlsx-Table_S3-Unnamed_9
Caption: were excellent for all of the six phenotypes (ICC = 0.813–0.972) in UKB (Table **S1**)  Supplementary Table

Genes (18): H3C12 KIAA1614 ACTN4 GMNC VCAN MPL C16orf95 DNAJC1 H2BC15 EFTUD2 ASTN2 MLLT10 LPAR1 ZNF438 NUAK1 GNA12 ALX4 CCDC88C
Column: 41398_2023_2475_MOESM2_ESM.xlsx-Table_S5-Unnamed_8
Caption: were excellent for all of the six phenotypes (ICC = 0.813–0.972) in UKB (Table **S1**)  Supplementary Table

Genes (114): LRRC37A3 ALX4 FAM171A2 ZNF691 PCMT1 OSTN DBF4B IL20RB PTGR1 CFAP57 MSL2 SLC25A39 PLEKHM1 PPP2R3A NCK1 SKIDA1 GJC1 FOXC2 MUSK MED8 SLC35G2 PCCB GNA13 C16orf95 LGALS7B HEXIM2 ACCS RYR1 LRRC37A2 UBTF MAP4K1 CAPN12 CCDC88C ELOVL1 DNAJC1 EID2B CD82 SVEP1 TMEM53 EBNA1BP2 CPOX GNA12 MAPT FOXL1 BMI1 VCAN PLEKHG1 C1orf210 ZFP36 CHST12 SDK1 ECH1 ZMYND12 GMNC PPP4R3A ERMAP GRN SZT2 TTYH3 PTPRF MKKS MLLT10 FOXJ3 MPL RUNDC3A SVBP SLX4IP ARMH1 PRR29 GFAP MRPS12 JAG1 FAM187A EFTUD2 MEIOC STAG1 LPAR1 RASGRP4 IQCE CCDC30 TRIP11 MED29 ANKEF1 MTHFSD DNAAF19 SLC2A1 AMZ1 ARHGAP27 ACTN4 HIGD1B ZCCHC14 COMMD3-BMI1 ARMC3 PAF1 LGALS7 TMEM125 TIE1 COMMD3 ADAM11 CCDC43 CATSPERB TMEM184A KY ZNF483 FZD2 PPCS KIAA1614 LGALS4 HYI SPAG6 NUAK1 ST3GAL3 CDC20 EIF3K
Column: 41398_2023_2475_MOESM2_ESM.xlsx-Table_S6-Unnamed_1
Caption: were excellent for all of the six phenotypes (ICC = 0.813–0.972) in UKB (Table **S1**)  Supplementary Table

Genes (116): CCDC30 KY CHST12 COMMD3 C1orf210 GNA13 PPP4R3A CAPN12 PRR29 RASGRP4 IQCE CPOX PALM2AKAP2 PPCS STAG1 PPP2R3A C16orf95 UBTF SVEP1 MAPT VCAN TMEM125 ERMAP SKIDA1 FAM187A AMZ1 FOXC2 GFAP DNAJC1 ECH1 ANKEF1 ACBD6 HIGD1B ZNF483 CCDC88C MSL2 TTYH3 JAG1 TIE1 IL20RB FOXL1 MUSK ACCS PAF1 PCCB MLLT10 SLC2A1 ZMYND12 SZT2 ZCCHC14 CCDC43 LPAR1 TMEM53 NUAK1 MED29 RUNDC3A BMI1 LGALS7 EIF3K LGALS7B SLX4IP SVBP CFAP57 ALX4 EBNA1BP2 MAP4K1 CDC20 GRN MEIOC HEXIM2 GNA12 MTHFSD PTGR1 ARMC3 FZD2 PLEKHG1 RYR1 ELOVL1 ACTN4 SDK1 ARMH1 MED8 FAM171A2 DBF4B MKKS EID2B SLC25A39 SPAG6 GMNC CATSPERB HYI ZFP36 GJC1 ARHGAP27 ZNF691 NCK1 COMMD3-BMI1 LRRC37A2 CD82 FOXJ3 PTPRF OSTN KIAA1614 SLC35G2 TRIP11 PCMT1 MPL MRPS12 TMEM184A ADAM11 PLEKHM1 ST3GAL3 LRRC37A3 DNAAF19 LGALS4 EFTUD2
Column: 41398_2023_2475_MOESM2_ESM.xlsx-Table_S6-Unnamed_2
Caption: were excellent for all of the six phenotypes (ICC = 0.813–0.972) in UKB (Table **S1**)  Supplementary Table

Genes (117): DBF4B UBTF C1orf210 PLEKHM1 CHST12 MED8 CDC20 GMNC HIGD1B PPP4R3A CATSPERB PTPRF MSL2 MPL ZFP36 IL20RB LRRC37A3 FOXL1 MEIOC EBNA1BP2 GJC1 ACBD6 ALX4 RUNDC3A CD82 STAG1 PPP2R3A CFAP57 GNA13 CPOX ST3GAL3 VCAN DNAAF19 EIF3K ZNF691 MRPS12 CCDC30 HYI FNDC3A MLLT10 LRRC37A2 MAPT SPAG6 LGALS7 SLC35G2 LGALS4 ZCCHC14 ELOVL1 CCDC43 EFTUD2 SKIDA1 LGALS7B ACTN4 NUAK1 TTYH3 ANKEF1 ZMYND12 PLEKHG1 SZT2 TMEM184A MKKS OSTN EID2B TMEM53 ACCS ZNF483 GFAP PRR29 HEXIM2 COMMD3-BMI1 PPCS TRIP11 TIE1 JAG1 COMMD3 PALM2AKAP2 ADAM11 LPAR1 CAPN12 MUSK MTHFSD BMI1 KY PAF1 IQCE PCCB ERMAP SLX4IP GNA12 ARHGAP27 TMEM125 NCK1 DNAJC1 FOXJ3 RASGRP4 PTGR1 C16orf95 MAP4K1 PCMT1 MED29 ARMC3 SDK1 ARMH1 KIAA1614 FAM171A2 AMZ1 ECH1 GRN SVBP SLC25A39 FZD2 CCDC88C SLC2A1 RYR1 SVEP1 FAM187A FOXC2
Column: 41398_2023_2475_MOESM2_ESM.xlsx-Table_S6-Unnamed_9
Caption: were excellent for all of the six phenotypes (ICC = 0.813–0.972) in UKB (Table **S1**)  Supplementary Table

Genes (39): GJC1 OSTN HIGD1B ELOVL1 PCMT1 STAG1 SLC35G2 KIAA1614 DNAAF19 PPP2R3A MED8 TMEM125 GNA13 IL20RB MSL2 MLLT10 HYI MAPT CAPN12 GNA12 PTGR1 CCDC88C RYR1 MEIOC TIE1 DBF4B SVEP1 LRRC37A2 AMZ1 ACCS CHST12 CDC20 SKIDA1 PCCB CPOX LRRC37A3 LGALS7 FAM187A ADAM11
Column: 41398_2023_2475_MOESM2_ESM.xlsx-Table_S7-Unnamed_4
Caption: were excellent for all of the six phenotypes (ICC = 0.813–0.972) in UKB (Table **S1**)  Supplementary Table

Genes (40): MEIOC OSTN HYI SVEP1 IL20RB CDC20 CPOX GJC1 PALM2AKAP2 AMZ1 PPP2R3A MSL2 ACCS PCCB FAM187A MED8 MAPT DBF4B PCMT1 SKIDA1 CAPN12 LGALS7 GNA13 TIE1 PTGR1 STAG1 CCDC88C ELOVL1 GNA12 TMEM125 ADAM11 RYR1 CHST12 HIGD1B LRRC37A2 KIAA1614 SLC35G2 MLLT10 LRRC37A3 DNAAF19
Column: 41398_2023_2475_MOESM2_ESM.xlsx-Table_S7-Unnamed_13
Caption: were excellent for all of the six phenotypes (ICC = 0.813–0.972) in UKB (Table **S1**)  Supplementary Table

Genes (61): ZNF483 ANKEF1 CD82 ST3GAL3 SLC35G2 PTPRF ECH1 SLC25A39 ARMC3 CCDC43 TTYH3 EIF3K PRR29 HEXIM2 RUNDC3A MTHFSD LPAR1 PTGR1 EID2B FAM171A2 MAPT NUAK1 STAG1 ZFP36 TMEM184A CDC20 TIE1 CFAP57 HIGD1B FZD2 FOXJ3 IQCE LGALS7B GJC1 MSL2 SKIDA1 C1orf210 ZCCHC14 SDK1 BMI1 MUSK ELOVL1 GFAP ZNF691 UBTF LGALS4 SLC2A1 MRPS12 ARHGAP27 PLEKHM1 PCCB GRN GMNC SPAG6 KY GNA12 MLLT10 PPP4R3A RASGRP4 CHST12 TRIP11
Column: 41398_2023_2475_MOESM2_ESM.xlsx-Table_S8-Unnamed_10
Caption: were excellent for all of the six phenotypes (ICC = 0.813–0.972) in UKB (Table **S1**)  Supplementary Table

Genes (42): THNSL1 DNAJC1 GNA12 SCFD2 YEATS2 HYI LPAR1 ZBTB26 PCCB CDC20 AMZ1 RABGAP1 PLEKHM1 FAT4 SZT2 GMNC KIAA1614 ALX4 CCDC88C PPP2R3A PPP4R3A MED8 MLLT10 VCAN DBF4B ELOVL1 HEY2 MSL2 KRT2 PLEKHG1 ARL17B TRIOBP ENKUR MAP6D1 ZBTB6 STAG1 SKIDA1 ARHGAP27 TIE1 MPL RC3H2 C16orf95
Column: 41398_2023_2475_MOESM2_ESM.xlsx-Table_S9-Unnamed_1
Caption: were excellent for all of the six phenotypes (ICC = 0.813–0.972) in UKB (Table **S1**)  Supplementary Table

Genes (43): SZT2 GNA12 ARL17B MLLT10 MSL2 GMNC RC3H2 HYI ALX4 NOL12 CDC20 SCFD2 RABGAP1 MAP6D1 VCAN TIE1 C16orf95 PPP2R3A KRT2 LPAR1 ELOVL1 PLEKHG1 ZBTB6 ZBTB26 SKIDA1 DBF4B ARHGAP27 HEY2 MPL THNSL1 MED8 YEATS2 DNAJC1 CCDC88C STAG1 PCCB AMZ1 KIAA1614 ENKUR FAT4 PPP4R3A PLEKHM1 TRIOBP
Column: 41398_2023_2475_MOESM2_ESM.xlsx-Table_S9-Unnamed_2
Caption: were excellent for all of the six phenotypes (ICC = 0.813–0.972) in UKB (Table **S1**)  Supplementary Table

Paper: PMC10220072
